Gene lists read by software from the paper's tables and supplementary files (Rummagene). Names were converted to human gene symbols, whatever the organism studied; row order is not kept.

Genes (20): LAP3, VPREB1, PLA2G2D, NRG1, HHLA2, LGALS3, C5AR1, FABP5, MAMDC2, VAT1, ANKRD22, OLFML2B, ZNF367, CD274, CD24, CLEC2B, GLIS3, CXCL10, EPHA4, MS4A7
Column: 41598_2024_56569_MOESM6_ESM.xlsx-SDE_Genes-Unnamed_6

Genes (406): MGST1, GPR37, PDXP, ETS2, CD40LG, FAM110B, KRT82, MEX3C, MSANTD3-TMEFF1, SMPDL3B, NEXMIF, MYC, TGFA, CALD1, MAB21L2, CD70, IER3, KAZALD1, CCDC180, EGR2, PARD3, MSC, TXK, RCAN2, ITGA5, GBX1, LRRK1, AMDHD1, OTOP2, SLC2A5, FAH, PTPN1, CDA, HNF4A, DRC2, PDGFA, MAOB, THAP1, GLIPR2, TNFSF9, HAP1, TMCC3, EEF1A2, MIIP, MAG, MT-ND5, BMX, LAPTM4B, NRCAM, FBXL16, IL10RB, LHFPL1, NYAP2, MARVELD2, QPCT, CBR3, KCNJ13, EHF, TRAF3IP2, SEL1L3, SERPINB1, LHX6, NR6A1, CCR8, RETN, AFAP1, SLC5A1, VEGFC, GPAT3, SPTBN2, NCS1, TOB1, IFITM3, GPHB5, ANGPT2, CHIT1, PPP1R3B, TLR6, NID2, SH2D1A, MORC4, PHLDA1, NCDN, EGR1, AAK1, MAN1A2, ARHGAP29, EEIG2, SEMA6D, SYNGR1, BCR, MEIKIN, PCYT1B, SCML2, ADD3, CD82, ADCY8, KCNQ2, SYT11, KCNH4, CXCR3, ESR1, CFAP45, L3MBTL2, MFSD6, EPN3, PARD6B, MT-ND4, TIMP3, ATP9A, UCHL1, AMPH, GINS4, ESAM, ELK3, NUP62CL, ALDH2, JAML, IGF2BP2, NEK6, TMEM243, OSM, CNN1, NALF2, FILIP1, RPS6KA2, UPP1, MPZL3, PIK3CB, RNF157, SRGAP3, SEMA3C, TEC, WWC2, DUSP5, LY6D, MYL5, PTGER3, RASA2, H1-0, VAV3, CEBPE, DHRS3, NRP2, SCIN, RAB29, MGAM, TMEM255A, TUBB6, FOXF1, ELF1, SAMD1, CDC42EP4, IRF7, EEPD1, TMSB10, PDP1, GFOD1, OAS1, BBS7, XPNPEP2, RCVRN, CPB2, TNFSF13, THEMIS, PAM, OCRL, ASAP3, PTPRB, BLTP3A, MARCHF8, PAWR, ZBTB1, XCL1, MATN2, IL1A, SIPA1L1, MFSD2A, IST1, CAPN3, SYK, PALM3, PPFIA2, SH3BGRL2, NRGN, PRSS16, MAPK8IP2, CDKN2A, CPEB3, HEXB, SORT1, SNX9, ZFP64, MAT2A, ENDOG, DGKA, LTF, BCAS4, IRAK3, NR5A1, BICDL1, TTC9, RNASE4, SERPINB6, ING2, CMTM2, DNAH9, MGAT2, CYTH4, B4GALNT3, DNMBP, SLC35F2, HACD4, FBLN7, MX2, S100A12, KRT85, CD5, NUAK1, CD14, COL4A2, ARHGAP28, ARG2, FHL1, F13A1, SPP1, TIGIT, CTLA4, DUSP10, RGS18, PTPRG, DPH2, UNC93B1, ARL4C, NRF1, TUBB4B, TESK2, MT-ND6, MAP3K8, STOML1, MT-ND4L, RAB3IL1, PPIF, EXOC3L4, RXFP1, RET, PRRG1, WFDC1, BCL9L, ITGAM, JAKMIP1, ZBTB38, SACK1D, RD3L, IL4R, SEMA4C, ALOX5AP, ALAS2, ECM1, ARHGAP1, ZSCAN10, LPXN, MET, DTNA, ATP1B2, KLHL11, IRAK2, KSR2, FOXB1, ANXA1, IKBKB, FZD6, PDCD1, TMEM237, SLAMF1, SERPINB2, SGSM1, FAM13A, SIT1, CYP26B1, KIF26A, ODAPH, IL1RAP, NCF1, CD8A, CD6, FAM20A, YBX2, PLIN3, KCNN4, FSD1, NDST3, PDE3A, LONRF2, THBS1, PRSS57, FYN, LHFPL2, TLN2, LAYN, GZMK, BCAT2, PLEKHA7, DUSP18, EOMES, TIAM2, H1-2, FKBPL, HEXIM1, MLXIPL, PRKG1, ACOT13, HTRA1, CSTA, CDK5R2, RSPO2, ITGA4, PDXK, DPYD, VAT1, RELCH, COL4A4, INSL6, TNFAIP6, GPT2, CRACDL, SMAD5, RHBDL2, SLC25A33, IL1R2, PAF1, PRKAR1B, VDR, SPATS2L, DENND11, SLC12A2, CCNJL, CD8B, ELMOD2, CEND1, NCR1, IGFBP2, TBR1, ECHDC1, UMODL1, CXCL14, ACSS3, ETV6, CRACD, CDS1, TLR5, TTC7B, UPK1B, NR4A2, DUSP14, RASGRP1, PTAFR, HS3ST3B1, SLC35B2, HSD11B1, PALS1, OTOP3, DCTN4, SH3PXD2B, CDH5, BDH1, APOF, TREM1, CD34, MTMR3, GPCPD1, COLQ, RGS3, SMOX, CITED2, UAP1, TMEM52B, ADAMTS2, ANXA4, PTPN9, PROS1, EML4, POLD3, ADAP1, PRR3, G0S2, NRG1, SPIC, PIF1, ABAT, MBOAT2, MBNL2, LIN7A, CLIC5, SLC16A14, GAB2, TMEM35B, FANCL, MSX1, CNTLN, CTCF, TIMP1, AZU1, CNN2, CEP72, SCG5
Column: 41598_2024_56569_MOESM6_ESM.xlsx-SDE_Genes-Unnamed_10

Genes (75): SYNGR1, UCHL1, ALAS2, PAF1, TMEM40, MBOAT2, BCAS4, CSTA, TIGIT, AMPH, PALS1, CMTM2, ARHGAP28, TMTC4, SERPINB6, BCL9L, OSM, CFAP45, MT-ATP6, XPNPEP2, EEF1A2, H1-2, SCG5, GLCCI1, TRIOBP, MT-ND5, RAB3IL1, CACTIN, PHLDA1, MSC, ARHGEF28, EPN3, KAZALD1, CD6, SIT1, OTOP2, LONRF2, CLIC5, EEPD1, CXCR3, MT-ND2, GPR37, MYO1G, ARID1A, GZMK, MT-ND4, NR4A2, RGS18, CITED2, TEC, RHBDL2, SLC16A14, THBS1, MT-ND6, OTOP3, PRXL2A, SERPINB1, WWC2, CRACD, NALF2, G0S2, LAYN, AMDHD1, UMODL1, NRGN, PROS1, DUSP14, MT-ND1, TMEM35B, HEXIM1, PDXP, AAK1, GNAZ, ELK3, CLEC1B
Column: 41598_2024_56569_MOESM7_ESM.xlsx-SDE_Genes-Unnamed_10

Genes (23): CFD, PLD4, SAMD3, WSCD1, KCNB1, SLC35E3, CCL5, KLRK1, KLRD1, EOMES, JAKMIP1, IL12RB2, NME8, IFNG, GZMA, RDX, PCDH1, DAB2, THSD7B, DMD, GZMK, CCL4, RCAN2
Column: 41598_2024_56569_MOESM9_ESM.xlsx-SDE_Genes_-_Immunized_vs_Sham-Unnamed_6

Genes (119): CHRM3, CD300LB, LUM, HOXA5, GPR4, TRIM72, COL19A1, GP2, TNIP1, MSC, MET, TSPAN5, NDUFS8, FMOD, IL21, KCNH4, PRSS57, RBFOX3, TLR5, NDST3, PAK6, CD207, CPSF6, DPYSL3, PLEKHA7, NPY5R, TINAGL1, SRSF7, LY6D, PRRG1, ATP1B2, FBLN7, PLEKHM3, MSRB3, NRG1, IRS1, LYSMD2, ADGRL4, PLCB1, ABHD17C, DMD, SERPINB10, A1CF, ADAMTS17, PGLYRP1, PGBD5, MAP3K5, PLA2G2D, GCG, GBX1, CPB2, CD14, GPX3, CD4, SERPINB11, AQP9, ANPEP, OTOP2, MARVELD3, NFE2, ALOX15, GLYATL2, MYL5, ARHGAP29, WFDC1, LRRK1, IL13, RSPO2, CYBA, IFITM5, KIF7, ITGB4, PTPRG, MAPK13, S100A2, CCDC33, KITLG, XCR1, EEF1A2, VDR, AICDA, NUDT15, PALLD, DIRAS3, CD69, CTLA4, CLEC5A, CD34, GAB2, MAB21L3, NRP2, CHI3L2, ISLR2, LTBP1, ACHE, TAC1, PARD6B, ADCY6, MAOB, AFAP1, PROK2, ARL4D, RD3L, TMEM51, ARL4C, MYO18B, ICOS, TMCC3, OTOP3, SRGAP3, SEMA4C, SYNPO, MAP3K9, NFAM1, GUCY1B1, TBC1D2, CD28, GRHL1, MFAP5
Column: 41598_2024_56569_MOESM9_ESM.xlsx-SDE_Genes_-_Immunized_vs_Sham-Unnamed_10

Paper: PMC10928096
